Gene lists read by software from the paper's tables and supplementary files (Rummagene). Names were converted to human gene symbols, whatever the organism studied; row order is not kept.

Genes (104): SGSM1 ENPP5 TMPRSS7 ALPK2 BTBD16 FER1L6 RELN RNF213 COL16A1 SHQ1 AHRR DOCK2 DNAH5 RHBG PLXNA4 INSIG1 DMBT1 IL17RD JSRP1 CDH23 ESCO2 RALGDS TRHDE MTRR SYTL2 PRAM1 ATP10A MC4R LRP2 RIPOR2 MUC2 DNAH9 IRF6 PTPRB DIPK2A SAXO5 CEMIP2 SPAG17 CSMD1 AKAP13 SIK1 TARBP1 ANKRD12 EPHA4 DCSTAMP SMYD4 ICA1 FAT2 ZP4 TTC14 ZZEF1 EFHB DRC4 SLX4 SYK PKHD1 AAK1 OCA2 ADAMTS10 DNAH10 STAC USH2A KLHL24 NRG1 PTPRQ OTOGL COL12A1 CAPN8 BID TMPRSS3 NRCAM ASB5 ADAMTS16 FAT3 WFS1 H2BC1 SLC27A6 BTNL9 LRIG1 LCN8 NIBAN1 SCNN1G CDC42BPA DNHD1 CDHR3 TRAPPC9 PKD1L1 CARD6 DNAH17 MEGF10 CARD14 HSPB8 PCSK5 NCAM2 BBS12 LMF1 ADGRD2 FMO2 TPO MLIP ST6GAL1 RYR2 FRAS1 FBN3
Column: NIHMS747719-supplement-2.xlsx-SHARED_NEANDERTHAL-Gene; NIHMS747719-supplement-2.xlsx-SHARED_NEANDERTHAL-Ensembl
Caption: **Supplementary Table 1**

Genes (216): UGT2B4 CCL3L3 IL10 IL17C IL12B KIRREL1 IL12A CXCL11 IL20 SDHA IL17F CCL19 IL1R2 IL32 ZNF512B CXCL10 CCL4L2 ZNF415 IL10RB IL5RA CXXC1 SMARCAD1 KIR3DL2 CCL5 TARBP1 NLRP13 IL7 SLC2A9 CCL25 IL4 PRIM2 IL7R IL6ST IL17B IL17RC BPIFB4 IL6R OAZ3 TSPAN10 ADAMTS7 CXCL16 CXXC4 KRT14 ADAM11 KRT6B CCL11 SERPINH1 IL15 CPB2 GRIN3A PREX2 LINGO1 IL22RA1 KIR2DL4 IL5 IL33 IL9 SAMM50 IL4R IL17RB IL1RAP CXADR IL17A CFTR IL26 OAS1 CXXC5 IL31RA IL1B CXCL13 IL31 IL3 CX3CR1 IL17REL ACKR3 RABEP1 IL2 CCL23 ABO IL12RB1 FUT2 IL19 CCL24 IL1RN CD200R1 CCL17 IL34 TRIM5 PRNP RIOK2 PPP1R15A BTN1A1 IL22RA2 UNC5C IL18R1 FSHB IL1R1 CXCL12 ERAP2 PKDREJ TRIM22 CCL13 CCL26 CCL3L1 CCL8 FGF6 TRPV6 CCL2 IL37 MYO1G HLA-B IL1A RTP4 KIR2DL3 CXCL8 CXCL3 CXCR6 KIR3DL3 CCL16 CCL4 FLT1 LGALS8 KIR2DL1 CXCR4 COPE IL11RA IL16 IL36G IL21 CCR5 IL23A RCBTB1 IL2RB CAMK2B CXCL1 ARHGEF3 IL17D SDR39U1 IL21R KIRREL3 IL6 VARS2 CXCR1 CCL21 CXCR5 IL17RE IL23R KIR2DS4 IL17RA CCL1 CCL28 IL18BP CXCL17 KIRREL2 IL36R COL27A1 IFNLR1 CCL22 IL27RA KRT6C IFNL1 IL36RN LILRB4 IFNL2 IL38 IL22 TNS1 CCL14 TMEM171 KIR3DL1 CXCL14 CLCNKB KRT84 IL25 CXCL9 CXCL6 IL24 CXCL5 SERPINB5 CX3CL1 IL36B CDSN CCL27 IL18 CCL3 KIAA0753 CCL15 CCL7 HBB IL2RA IL27 ILDR2 PCDHB16 ALPK2 LINS1 RPS7 LHB IL13 IL36A ALDH4A1 IL11 IFNL3 CCL20 IL20RA IL17RD IL18RAP CXCL2 CCL18 IL10RA IL15RA IL4I1 IL20RB ILDR1 IL33R IL12RB2 CXCR2
Column: NIHMS747719-supplement-8.xlsx-Reported_balancing_selection-Gene_under_balancing_selection
Caption: **Supplementary Table 11**

Genes (59): HUS1 CACNA2D1 FLRT2 XPNPEP1 MTRR ST3GAL1 GCSH DIPK2A SLCO4A1 ADAMTS19 LMF1 ZNF510 STIM2 B3GAT1 BCAS1 POC5 SRD5A3 TBL1XR1 PCSK5 SLC18A2 SLC27A6 LRRTM4 PTPRU SYK INSIG1 ARHGAP25 DMBT1 CCBE1 RRM2 PDCL3 NTM TBC1D22A VASH1 QDPR C11orf96 NRG1 PCDH7 NEGR1 WDR7 USP6NL HS6ST1 SNX16 EPHA4 SNRPB2 MGAT4C PRMT3 SUCLG1 DNHD1 ACKR3 PLCL1 CDK5RAP2 RFTN1 KRR1 SPAG16 TTLL11 LEMD1 TTC14 SHANK2 ARHGAP8
Column: NIHMS747719-supplement-9.xlsx-SHARED_CHIMP-Gene
Caption: **Supplementary Table 12**

Genes (59): CACNA2D1 ZNF510 LRRTM4 XPNPEP1 VASH1 SLCO4A1 TTLL11 SNX16 C11orf96 ADAMTS19 NTM SHANK2 MTRR TTC14 SNRPB2 SLC18A2 ACKR3 CDK5RAP2 USP6NL PTPRU MGAT4C PCDH7 CCBE1 PLCL1 FLRT2 SUCLG1 ARHGAP25 RFTN1 B3GAT1 HUS1 GPAT3 BCAS1 HS6ST1 SLC27A6 DNHD1 PRMT3 STIM2 KRR1 INSIG1 NRG1 SYK LMF1 SRD5A3 SPAG16 ST3GAL1 DIPK2A QDPR NEGR1 PDCL3 POC5 LEMD1 EPHA4 ARHGAP8 GCSH TBL1XR1 DMBT1 PCSK5 TBC1D22A WDR7
Column: NIHMS747719-supplement-9.xlsx-SHARED_CHIMP-Ensembl_ID
Caption: **Supplementary Table 12**

Paper: PMC4942303
